Source: Rummagene, which extracts columns of genes from supplementary tables. Genes are given as human symbols even where the study used another organism, and not in the table's order.

Genes (1699): C9orf78 CYC1 MARK2 RPL23A EIF3A NELFB EIF3I RAB14 GMFG RCC2 SYMPK CPT2 ABCD3 PRKACA SMNDC1 CBX3 TUBB EPRS1 MKI67 ATP5MF RPL30 WEE1 TOX4 PSMG1 PABPC1 TIA1 PSMA7 PACSIN2 INTS3 TPM3 CXXC5 RCOR1 SF3B4 BSG HEATR1 EIF4G1 MRPL57 ITPR1 VRK1 DCAF7 MCM6 GLO1 CBFB PRDX5 YWHAH SERBP1 RPL10A MARS1 RAP2B SCPEP1 ACOT7 NDUFA11 DHX30 SF3A1 NONO SFN AHCY COX7A2 PTPRE RARS1 PSMD2 DYRK1A DRG1 NUMA1 MIF EIF3C CDC5L FASTKD4 TCP1 HYPK MYH14 NAPA LCP1 CLN6 FARSB EIF2S2 SLC66A2 TUBB4B PRPF19 KPNA4 RAD23B DYNC1I2 ADD1 ABCE1 MLEC TXNRD1 TUBA1B NOP58 TMEM41B HNRNPF TMED10 PCBP1 SCAF4 IPO4 MCMBP UBE2E1 VIM H2AC6 TMX3 ADRM1 AKR7A2 HLA-A SON UNC13D PGM1 RANBP2 PSMA2 CDC42 SUN2 RUVBL1 GSTM1 TOMM70 IPO5 PSMD3 RAD21 POLDIP2 CSK TOR1B NDUFS4 ZYX ADISSP CACYBP TECR KPNA1 HMGB1 COX5A G3BP2 SRPRB PDCD4 LONP1 UHRF1 POLR2H SERPINB8 ANXA5 ARF5 COPS4 APLP2 PSMA4 IDH2 YWHAQ RBM5 RBM7 KIF11 BAG2 SMARCA5 RBM28 EIF4B ABCF2 DIAPH1 SACM1L UFD1 TWF2 NSDHL RAB5C GSPT1 PGLS ZNF281 SNRPC HSP90AA1 PA2G4 ATIC PGM2 PIAS1 RPS5 FAM162A POGZ RPL18 PSIP1 HSPA13 CLP1 RPS12 MORC3 VBP1 STMN1 OGT MRPS27 GTF3C3 GRPEL1 COASY JUNB SIN3B AARS1 FDPS PSMC6 TFRC RANBP1 NSF CCT3 RAB3GAP2 PPP5C HIP1 TSPO SLC1A5 STK17B SAFB NUP188 FH TBCA CPNE3 FCRL3 WTAP AHCTF1 COPS3 PPIF DDX21 SEC23A GRN FRYL BTK DDX1 YARS1 PDCD5 NME1 TOMM22 ACSL3 CCT4 SUPT5H SLC25A3 SMARCC1 RTRAF NEK9 RFC2 RBMX CMPK1 LDHB RPL26 CDC73 KARS1 NDUFS2 PCNA CYB5R3 HSPA8 CSTA ZNF521 CST3 ATP5PD TIMM23 FADS2 PPP4R2 MTX2 IMPA1 KPNA2 VPS35 SAP18 GYS1 SYK PSME3 SNRPD2 TNRC6C ADAM10 LASP1 NUTF2 HSP90AB1 CHCHD2 HNRNPA0 RPS15A ECPAS TBL2 HSPA4 CLIC1 RPL17 WDFY1 MYADM MOGS HNRNPK MYO1G TPP1 TPD52L2 AP3M1 GLB1 NEDD8 MBOAT7 XPNPEP1 PSMB6 NOP56 PSMB2 SYNE1 NRBP1 ARF4 RBM25 VAT1 ACO2 SET PSMA5 HSD17B12 SUB1 RPSA PRPF40A CES1 IMMT PUM3 ELOC NUP160 CTCF TUBA4A ATG3 CNOT9 RAB35 CLINT1 IDE LRRC59 ST13 DNAJB1 EIF2A FSCN1 HVCN1 GPAA1 STK3 IGF2R RAB8B RPL21 STK26 RRP12 COPB2 SF1 NUP85 ANXA11 U2AF2 CAND1 SPTLC1 UFC1 PDIA4 PSMA6 PUS1 PPIA GPN1 RPL15 EP300 PSMD13 HNRNPDL MCM5 AIFM1 SDHC NOMO1 SUCLA2 ARPC3 SEC23B PYGL ARHGAP19 ERH KIF5B RECQL LARP1 STIP1 C1orf174 LYPLA1 APOBEC3C CNPY3 CLTA TIAL1 FAM107B INPP5D GLOD4 KDM1A CAPRIN1 UMPS CHCHD3 NOP9 FKBP4 DNAJC3 ADNP SPCS2 ATP6V1E1 PSMA3 NCF2 NMD3 SRP68 WDR43 TMOD3 MAFG EZR ARHGEF6 RANGAP1 RO60 PSMB5 NUP93 PSME2 RAP1GDS1 COPZ1 RPL27 TYMS YWHAZ RPS4X PTPN12 ALG1 LIMD2 GSTP1 RPS6 SFXN3 ETFA RP2 LETM1 ERP44 CD44 CTSC NCBP1 MTPN NRDC PRKDC CORO1C RPS6KA1 RAB5A SMC4 SMC1A XPO5 PARVG TNPO3 NCEH1 TXN RTN4 HNRNPR PSMD1 BRIX1 MEF2C SEPTIN11 MCM2 CAT SRRT UBE2C PRRC2C H2AC18 PFKL GNAI3 RPL13A NPM3 CELF2 INTS7 CSNK2A1 OSTF1 RPA1 TIPE2 ATP5MG DDX42 MTM1 ANXA1 AP1G1 NMT1 ITGA4 SNRPB2 ALAS1 ARF3 GNL3 SAR1A NPM1 PTGES3 PPID CSRP1 TFDP1 ERLIN2 SNRPD3 PSMD5 S100A9 MYL6 MAPRE1 TOR1AIP1 ESYT2 RPA2 PBK IARS2 ERLIN1 NDUFC2 NUCKS1 CTSG CBL SNCA ZFX PPM1G MAD2L1BP CHORDC1 SNRPE DYNLT1 NCAPG2 NSUN2 MATR3 BROX RPLP2 GLS DUSP12 SYNCRIP LRPAP1 VDAC2 MGST3 SLFN11 ATXN2L RPS13 SAE1 SNRNP70 SF3B1 LUC7L2 STRAP PDS5A TPX2 AHNAK DNPH1 H1-5 DBNL PLEKHG2 NUP37 DDOST NAB2 FBL XRN2 ACTR1A TAOK3 NUP133 MEF2D HOOK3 RNPEP RHOA SRRM1 CAPN2 LUC7L3 VPS26A GRSF1 RACK1 NARS1 FAR1 DYNC1H1 API5 SRSF11 FMNL1 ERAP1 PPP2R5D DARS1 BAG3 ADAR TSFM HDAC1 FYTTD1 RPL5 ACSL4 APOBR BLVRA RPS9 COMT METAP1 U2AF1 CHID1 UTP11 MAGOHB OPA1 ACTR2 HSPE1 STOML2 CYBA HNRNPH1 CAPZA1 UBL5 TMBIM6 APEX1 DDB1 PRPSAP2 PGK1 RBM14 IARS1 RNASET2 TPI1 CISD1 YME1L1 ABHD14B PPP3CA APOC2 POLDIP3 LRRFIP1 DNAJC9 NIT2 GCN1 ATP5F1A NUSAP1 NOP14 ST7 ZNF687 SPART CYCS STOM LYN POFUT1 CCNB1 LSM6 NAE1 MRM3 NUP35 MTARC1 WAC HAT1 PRKAR1A H1-2 COPS2 RBBP7 PPP2R2A NUP107 NPEPPS DHX9 PSMC5 NOM1 EXOSC9 TMEM33 FOXK1 FUBP3 PLCG2 ASPH MTA1 ACAT1 TLE3 KCNAB2 GART SMC3 PRKCD HACD3 GAPVD1 POLD1 TM9SF3 MGA XRCC6 H4C1 DDX19B XPO1 SEC24C NUCLEOLIN PARL VPS18 ACADVL BRD2 UBE2G1 MRTFB FASN RPL28 RPS8 IKBKG PRMT5 SRSF4 MNAT1 SPCS1 PRIM2 IER3IP1 SSBP1 MTX1 MFN2 GSE1 ABCB7 C1QBP NAP1L1 TNRC18 DMXL2 EFHD2 CYRIB CKAP4 ALDH5A1 ARHGDIB TPRKB RPS2 HCLS1 SQOR ACTN1 WDR1 SQSTM1 PHB2 CIRBP MTCH2 SRPK1 CALR MAT2A AGFG1 CUL2 PMPCA LYPLA2 PRPF6 UGP2 CHMP2A CDK1 CCT6A ILF3 GOLPH3 DDX24 DNM2 EXOSC10 PSMC2 NDUFS8 CAMK1 HLA-C FUS SRP14 DNAJA4 KATNAL2 UQCR11 PTPN7 ATP1A1 CDK6 RFC3 HDAC2 EIF3M SNRPB FDFT1 TTK RBM39 PDAP1 MYBBP1A CFL1 CAPZB GALK1 TARS1 RCSD1 GPX1 BUB3 APEH GSR PNP ITGAL ANP32B RPL34 RAB27A AVL9 GLUD1 EIF4A3 TKT H3C15 GDI2 SRGAP2 TCEA1 GAPDH SEC22B MTA2 AGPS HNRNPU GRB2 PWP2 ILF2 ATP1B3 AP2M1 CSDE1 PDCD11 GMPS NUDT2 RPS17 PSMD11 SCD THRAP3 UBA1 RPL19 ALDH9A1 CTBP1 POMP RAB1B ANXA6 TOP1 ANLN GRK2 GALNT2 NRAS DNAJC7 MAN2B1 ATAD2 CCT8 CUL4A ARSB BAX MYO18A CDK9 HSD17B10 RPL23 UBE2N MAP1S SSB EIF4A2 RRM2 PAIP2 GOT2 VAT1L TMSB4X SLC16A3 PDCD6IP SLC3A2 PSME1 HMGB2 IDH3A ITGB2 TMEM43 S100P CANX RPL29 RRP9 UBE2V2 PFDN1 SQLE EMC7 DHX15 MYH9 CGGBP1 TUBA1A BIN2 BCAP31 CERS2 SUPT16H LGALS1 OXSR1 ZFR ATXN10 PECAM1 RAB6A RPL9 SEC31A TOP2B YTHDF3 CBR1 CHAMP1 SCCPDH ARHGAP1 AKR1B1 NDUFS1 NUFIP2 ARID3A MCM4 OSBPL8 SCP2 PTMA DDX17 LPCAT2 CHMP5 EIF3E NAP1L4 OGDH CREB1 SLC39A7 RPL10 UBE2V1 KIF2A UBE2A GGH CLTC CHMP4A ETF1 CENPV ESD SNRPA PDHA1 RPL11 ACTL6A PDS5B UBE2M SF3B3 STMN2 RILPL2 PARK7 PNN IPO9 TCOF1 MNDA MT-CO2 HP1BP3 AURKB HSPH1 TAPBP DRG2 SF3B2 PTK2B ZEB2 TXNL1 TXNDC9 GTF2I PAICS ATP6V1B2 LAMTOR5 MBNL1 SRSF1 TM9SF2 COXFA4 EBP RPS10 PSMC3 KCTD10 EIF4EBP2 ANXA4 HDHD5 DDX6 PPP2CB SDHA CNDP2 DPP3 QKI LMNA MYO5A SRPRA H2AZ2 CLNS1A NUP155 ENO1 CASP1 KHSRP ENTPD8 LAMTOR1 KDM2A EIF6 TRIP12 AAAS TPR MAD2L1 BTAF1 DDX3X TTLL12 VARS1 YWHAB PDLIM1 NUP205 ALDOA MOB1B DCK COX4I1 PSMD14 UBC ARIH1 DYNC1LI1 SEPTIN6 ZC3HAV1 CSNK1A1 COPB1 EIF4E KIF22 AGT EEF1A1 PPP6R1 TMEM214 P4HA1 DIP2B LARP7 ECH1 SEC61B DDX46 HSPA6 PCM1 PSMD6 RABGAP1L EIF3H NCF1 NDUFA6 RSU1 NACA DNTTIP2 HEBP2 ARHGAP17 IQGAP1 TFB2M NUCB1 CCT5 SUMF2 SND1 PTRH2 SOAT1 SNX3 CORO1A AIMP2 CEBPZ RSL1D1 RPL13 AQR TRIM25 BMS1 CSNK2A2 SF3B6 WDR12 DKC1 XRCC5 NUP210 USP47 SLC2A3 TRAP1 G3BP1 SURF4 DCAF10 CKAP5 PDIA6 UPF1 IST1 FXR1 EEF2 S100A8 USP5 ZC3H11A PAFAH1B1 HNRNPA1 LMAN1 NUDC ASS1 PYGB YY1 UQCRC2 PLK1 RPLP1 CHD4 NUP43 MT-ATP6 CCNT1 NAA15 PTDSS1 SCYL2 MAZ RAB10 PRPS2 CCAR1 POLR2A PCID2 EIF2S3 DLST HSPD1 CAMK2D NCOA5 EIF4A1 SIN3A PARP1 AKAP8 CARHSP1 TXNDC17 UQCRFS1 GNAI2 ERP29 CYBB SF3B5 RAB7A ANXA2 MAP2K1 TMPO HSD17B11 CORO7 KTN1 ARCN1 WARS1 BCKDHA EIF4H COX17 SUN1 RRBP1 PRDX6 LMAN2 LARP4 TCERG1 CDC20 CCZ1 ADSL PSMC1 AP1M1 TUFM DNAJA2 MCM7 IDH1 PRKCSH PSMB4 ACTG1 ZMPSTE24 UBE2S AHSA1 SNW1 ALDH18A1 PRMT1 DECR1 COPG1 CCAR2 BCLAF1 HSPA9 PSMC4 DOCK8 ARHGAP15 HNRNPA2B1 DLD H2BC3 ARL1 UBE2D2 KIF4A RPN1 PABPC4 RBM8A EIF2AK2 UFM1 COTL1 DNAJB12 FLOT1 MDH2 SLC25A5 CCDC50 CLPTM1L PTBP1 ATL3 POLR2B ACTBL2 PLAA ANP32A TSN ELF1 ABCD1 FUBP1 ARFGAP1 PRG2 STAU1 ZC3H4 RPS18 SEPTIN2 UBE2I GATD3 HNRNPD ARF6 XPO7 NUP54 RPL27A TBC1D5 TXNDC5 CCT2 WDR82 STAT6 HSD17B4 IDI1 NCLN EIF5 RIF1 THUMPD1 RPN2 ARHGDIA PFKP PLRG1 FLNB TLN1 RPL18A MTAP ECHDC1 IKBKB TRA2B ACTA1 ATP5MK YBX1 UBXN7 LARS1 EIF3D CA2 RPL14 TSNAX ETFB HPRT1 HEXB TOR1AIP2 STING1 GTPBP4 CS NCSTN PSPC1 TUBB2B ARPC2 CAPG CDC40 AASDHPPT BTF3 TMED4 SEPTIN9 LMNB1 MCM3 ATP6V1H RAB1A NAA50 TOP2A TIMM50 LGALS8 H1-10 ARFGAP2 SEC61A1 HDLBP RNASEH2C RER1 HADHA DNAAF5 PYCARD SLC25A11 CASP2 MFAP1 NOC3L VDAC3 MICAL1 ATP5F1D FBXO5 DHX29 ELAVL1 NDUFA5 DCAF13 ACBD3 RPL7 SUMO2 ZC3H14 CDK3 EIF2B2 RPLP0 ASPM MSN UBE2T APMAP SSR4 RAC2 COX6C SREK1 MAPK1IP1L RAF1 PDCL AP1B1 P4HB PREP DCUN1D1 SNRNP40 PPA1 RCC1 SATB1 RPS19 KIFC1 HNRNPUL1 ARPC5 SF3A2 RUVBL2 PPA2 EEF1B2 RPL24 FIS1 HNRNPAB FLOT2 CSE1L RPL8 BYSL FARSA HSPBP1 ACTR3 CUL1 HNRNPL DERL1 ARL8A RPL3 SRP9 PHF6 PSMB9 AP2A2 BZW2 RPS7 ABCB10 SFPQ ARPC4 TIPRL SMARCA2 TAGLN2 SUGP2 CAPZA2 DACH1 NAMPT GLUL RTN3 VASP CLPX DPYSL2 DDX19A PFDN5 EWSR1 SSRP1 SCAF8 SERPINB1 SRM TXNIP CPD NOL11 S100A11 CYFIP1 RPF2 RRM1 ESYT1 PPP1CA CNOT1 DDX39A ATXN2 EEF1G RAC1 DDX5 DUT AEBP2 PPP2R1A PHGDH CDKN2AIP PDHB NDRG1 SRSF6 TBL1XR1 IKZF1 MYDGF NUDT5 MAPKAPK2 ENSA SRSF2 ADSS2 USP14 COPA PICALM HNRNPH3 NUDCD1 DTL RALY WASHC4 SAMHD1 ZNF326 PSAT1 TOR1A MTMR6 GATAD2B H3-3A GBE1 SMN1 PRCP LBR PDCD10 TNPO1 ZMYND8 CAP1 HMG20A CNN2 DDX20 NUDT21 LGALS9 LPCAT1 PLEC RAN PRDX3 CCT7 FBP1 GANAB HYOU1 MTHFD1 TARDBP PRPS1 CD74 BPNT1 ESF1 STAT3 CYB5R1 SNAP23 NDC1 CENPF PTPN1 HCFC1 FOXP1 TMX4 OTUB1 CUL3 LYZ SMCHD1 TMED2 NOL7 GABARAPL2 PES1 BOP1 SEPTIN7 LDHA IMPDH2 GTF2E2 RPS20 PUM1 RPS3 TXNDC12 ATP5F1C CTSA SUGT1 PCBP2 FANCI H2BC13 CTNNA2 NUP98 EXOSC2 HINT1 EIF3K VPS4B PKM TMED9 HADH RAB8A UCHL5 UQCRC1 PFN1 SOX4 SORD RPL7L1 SMARCD2 EIF3F ARHGEF2 ACTN4 SERPINH1 PSMD12 THOC3 MDH1 EIF4G2 GATAD2A GLRX3 CNBP FASTKD5 TPP2 HSPA4L CLASP1 ATP5PB TALDO1 HSPA5 GRHPR FERMT3 FKBP1A UBTF FOSL2 FLNA NDUFB1 YWHAG ABCF1 MAPK1 VDAC1 DNAJA1 BANF1 NDUFB9 ADPGK ELAC2 GTF2B PLIN3 ARPC1B GARS1 VAPA SRP72 AK4 SRP54 ME2 NR0B1 PMPCB RPL22 PEBP1 MTHFD2 SLC30A1 RPL6 SNRPF GFPT1 SNRNP200 NUCB2 SDCBP PITPNB GNB1 LTA4H ALDOC PDIA3 RASGRP2 BRD4 INCENP HNRNPM DARS2 SLC7A5 RAB18 G6PD EMC1 PGD STT3B SRSF3 ATP6V1A POLD4 NME2 PUF60 DDT AHCYL1 TPT1 OLA1 CTPS1 EIF3L COA6 HCCS RAP1B CPSF3 SRSF7 RHOG EFTUD2 DLAT ARID1A SMC2 SFXN1 ARL8B AP2A1 DEK RNH1 H2AX PSMD4 HBS1L PGAM1 NDUFAB1 PSMB3 U2SURP TFG PSMD7 RPS14 GPI QARS1 RBBP4 VCP PSMB1 ALX1 DHPS SH3BGRL3 HNRNPC APOOL SNX5 CARS1 PPP6C UGGT1 KPNB1 KIF2C UBQLN1 GSTO1 ANAPC7 SHMT2 PTPRC RBM4 ZNF217 CRKL ALDH1B1 RPL12 SSR3 EBNA1BP2 ELOB CLUH DNMT1 NDUFV1 NDUFB11 EIF5B MOB3A SRRM2 PFDN2 SNU13 UFL1 PSMA1 EIF5A RPL4 THOC2 MAP1LC3B2 PNISR PSMB7 DDX18 STAT1 WDR36 DOCK10 NASP TRIM28 RPS11 RPS16 NCF4 GSTK1 SSR1 KHDRBS1 PAK2 POTEE PRPF4 STK4 FKBP3 LAP3 SMARCA4 BCCIP NDUFA9 ERO1A CSTB MAPK14 LSM5 CHMP4B CT45A2 IK BUB1B FAM32A BAG6 EIF3B VAMP8 PPIH SRI RAB2A UBE3A UBE2L3 MORF4L1 UBA2 NAT10 RBM15 DNAJC8 GIGYF2 CDC37 MACROH2A1 ASNS PRPF31 BZW1 HDGF PTPN6 VCL TRIM38 PFAS SF3A3 SEC63 POLD3 RPS3A SLC1A4 ACTB NNT HSP90B1 NDUFA13 RTCB RAB11B RPS24 MYO1F TMX1 ARHGAP4 UBAP2L GOLIM4 PPIB SH3KBP1 CPOX DIDO1 MAP4K4 CTSD GET3 PRDX1 IPO7 ATP5PO COMMD9 AK2 NOL6 STAT5B STAG2 ARHGEF1 KIF23 TIMM44 UBR4 RPL35 TMCO1 EIF3G DOCK2 CAB39 PYCR2 YTHDF2 PSMD8 WDR18 SIRPA HNRNPA3 IRF2BP2 PPP1R10 ACLY MIX23 USO1 HMGB3 LRRC8C TOMM5 HUWE1 ATP2A2 CSTF3 YTHDC1 CTBP2 SUMO3 PLEK RPL7A SNRPD1 ELMO1 PRC1 PTP4A2 UPF2 EEF1D SUMO1 EP400 GPS1 ATP2B4 ISOC1 SEC62 ATP5F1B RPS25 DAZAP1 YWHAE TSG101 ANP32E FABP5 RPS26 PTPA DDX39B ACSL1 DDX56 HARS1 FEN1 NOC4L EIF1AX PLOD1 SLC25A6 PRPF8 XPOT S100A4 NDUFAF4 LRPPRC AP2B1 RMP64 HSPA1A UBE2K CRYZ ATP6V1C1 DPM1 ERBIN APC2 COLGALT1 MICU2 H2AC11 CALM3 HSPB1 APPL1 B2M GLYR1
Column: BLOOD_BLD-2024-027822-mmc2.xlsx-Table_S10D-Unnamed_1

Genes (377): LMNB1 SQSTM1 MDH1 LMNA PTGES3 DDX17 COPA AASDHPPT PSMA5 RHOA CALM3 TWF2 SF3B3 SNRPB H2BC13 CAPG IARS1 SUMO2 MYL6 ECH1 TXNIP ANXA5 SON RPA1 YTHDF3 HSPA8 PLIN2 VAMP8 HNRNPD LDHA PDCD10 ERH HSPA6 RAB5C S100A4 PUF60 RPL15 HNRNPH3 CAP1 PPP1CB TUBB4B PSMB1 DNAJA1 ARPC2 LASP1 STARD7 VAT1 DDX19A SFN ACTG1 G3BP1 TRIR PRMT1 SAR1A RPL19 PTPRE CHMP2A RPL6 EEF1A1 YWHAG S100A9 ABCE1 RNH1 PTBP1 ARHGDIB ATXN2 RPS15A CHMP1B EIF5A DHX9 PHGDH SRP54 CLTC VAV1 DDX6 NONO ACTN4 POMP CSK AHSA1 FBXO5 CYP20A1 MYL12A PARP1 UBXN7 ALDOA LDHB EZR PACSIN2 VIM EIF4A3 CYRIB HNRNPC SRSF6 RPL24 TFRC RPS14 WARS1 ZEB2 FUS CCT3 CCT2 BCKDHA WDR82 POLDIP3 MDH2 MYH9 RPL13 HSP90AA1 RAD23B TBCA UBC STAT1 MAT2B HSPD1 PFN1 PSMB3 HLA-A GLO1 H3C15 XRCC5 RPS3A TUBB HSPA9 PNP SNRPD3 PABPC1 ATP6V1H KHSRP BUB3 CHD4 UBE2R2 CFL1 PSMB2 SNW1 COX4I1 CSTB LRPPRC HNRNPA2B1 NPM1 RASSF2 BZW1 GARS1 WDR1 YTHDF2 GPX1 SH3BGRL3 CAPZB RPL7 PPP1CA PRDX1 EIF2S1 ADRM1 TUBB2B SNRPC PGK1 TAGLN2 PSMA6 TUBA1B TXNRD1 ARPC3 DDX19B UBE2N ST13 YWHAH NCF1 H2BC3 LGALS9 HSP90B1 TPT1 APC2 RAB7A RPL4 PRPF8 ATP5F1B ARHGAP1 CTSD PRKAR1A SERBP1 ILF3 PCBP1 CUL2 RPSA XRCC6 GDI2 SDHA PPP2R1A SYNCRIP TARS1 CSNK1A1 EIF4G1 COPB1 HNRNPA1 MBNL1 EIF5 SNRPB2 ADSS2 G3BP2 SERPINB8 HNRNPF RPL27 NUDC PLIN3 PSMB4 SF3B1 HSP90AB1 PPP1R10 RAP1B EIF4EBP2 TCP1 B2M HSPA5 SF3A2 ZNF281 GNB1 PPP2CB TCEA1 RPL29 MYO1F ME2 RPL5 PGD CCT5 KCTD10 ESYT2 PA2G4 PICALM DHX36 MATR3 EEF2 RBM7 SFPQ PCNA KPNB1 LCP1 RPL10 CORO1C ACTR2 H4C1 SRI DNAJC7 ACAT1 GLUL PRPF6 SQOR HNRNPH1 ATP5F1A TPI1 PSMD2 CCT4 SLC3A2 PSAT1 PGAM1 TMED2 PPIA RPS3 EIF4A1 ENO1 GLUD1 PDIA3 STIP1 S100A11 TIMM13 GNAI2 DDX3X SAP18 GAPDH VCP RPS10 ATP6V1B2 VAPA GSR AARS1 MSN HSPA4 PSMA3 HMGB1 GOLPH3 UBQLN1 TFB2M SERPINB1 TKT MOB1B CSRP1 ARCN1 YWHAQ UBAP2L RPL27A TOLLIP RAB6A YWHAB DHX15 GPI CCT8 NUFIP2 SEC23B ARF3 RAB11B RAP2B PAK2 RAN ACTR3 SNCA DDX39B COX6C PHF6 VASP PDHA1 TNPO1 CLIC1 TLN1 YWHAE LGALS1 HNRNPK UBE2L3 YWHAZ CS PPP3CA DDX21 MT-CO2 CHMP4B HNRNPA0 SRP14 PTPN6 CORO1A EIF6 SNRPE CSDE1 ARPC4 IRF2BP2 PKM SAFB DDX5 RPL18A RAC2 SF1 MTA2 ANXA1 GRB2 PDCD5 PYCARD PAFAH1B2 KHDRBS1 CDK9 DYNC1H1 PCBP2 HNRNPU ZNF207 MYO5A GABARAPL2 MAT2A HDAC1 ANXA2 RNPEP CYFIP1 GATAD2B NUCKS1 SDCBP SEPTIN2 HLA-C RPS19 ACTN1 FARSB RBMX DACH1 PAFAH1B1 NDUFS2 ALYREF TBL1XR1 CYC1 EIF4A2 H2AC11 ELAVL1 HNRNPM CSNK2A1 HNRNPL HNRNPA3
Column: BLOOD_BLD-2024-027822-mmc2.xlsx-Table_S10E-Unnamed_1

Paper: PMC12824680 (part 3 of 3)
